Paper: PMC10286822
Source: Rummagene, which extracts columns of genes from supplementary tables. Genes are given as human symbols even where the study used another organism, and not in the table's order.

Column: DataSheet_1.pdf-0-AKT1
Caption: capture-based sequencing assay. The list of genes covered by this panel is shown in **Supplementary Figure 1**  Click here for additional data file
Genes (9): FANCC, STAG2, FGFR4, PIK3CA, CCND3, BAP1, MRE11, PTEN, CDKN2A

Column: DataSheet_1.pdf-0-AKT2
Caption: capture-based sequencing assay. The list of genes covered by this panel is shown in **Supplementary Figure 1**  Click here for additional data file
Genes (10): CHEK1, KRAS, PTPN11, STK11, PIK3CB, HOXB13, FANCF, E2F1, MSH2, BARD1

Column: DataSheet_1.pdf-0-AKT3
Caption: capture-based sequencing assay. The list of genes covered by this panel is shown in **Supplementary Figure 1**  Click here for additional data file
Genes (11): BCL2, HRAS, CCNE2, FOXA1, CHEK2, PIK3R1, FANCG, MSH6, RAD50, MAP2K1, EGFR

Column: DataSheet_1.pdf-0-APC
Caption: capture-based sequencing assay. The list of genes covered by this panel is shown in **Supplementary Figure 1**  Click here for additional data file
Genes (10): ERBB2, MAPK1, PMS2, FZR1, CXCR4, RAD51B, CD74, NTRK1, TP53, BRCA1

Column: DataSheet_1.pdf-0-AR
Caption: capture-based sequencing assay. The list of genes covered by this panel is shown in **Supplementary Figure 1**  Click here for additional data file
Genes (8): BRCA2, MAPK3, NTRK2, RAD51C, CDH1, MYC, POLD1, GEN1

Column: DataSheet_1.pdf-0-ARAF
Caption: capture-based sequencing assay. The list of genes covered by this panel is shown in **Supplementary Figure 1**  Click here for additional data file
Genes (11): BRIP1, MYCN, NTRK3, FEN1, SDHB, RAD51D, ERCC1, POLE, MDM2, GNA11, CDK12

Column: DataSheet_1.pdf-0-ARID1A
Caption: capture-based sequencing assay. The list of genes covered by this panel is shown in **Supplementary Figure 1**  Click here for additional data file
Genes (9): RAD52, SMAD4, PALB2, FGFR1, MET, CDK2, GNAQ, MYD88, ESR1

Column: DataSheet_1.pdf-0-ATM
Caption: capture-based sequencing assay. The list of genes covered by this panel is shown in **Supplementary Figure 1**  Click here for additional data file
Genes (11): VHL, KIT, FGFR2, DAXX, SMO, CCND1, RAF1, CDK4, EZH2, NBN, MLH1
